Paper: PMC9884212
Source: Rummagene, which extracts columns of genes from supplementary tables. Genes are given as human symbols even where the study used another organism, and not in the table's order.

Column: 42003_2023_4465_MOESM3_ESM.xlsx-Fig4-Unnamed_2
Caption: All data generated or analyzed in study are provided in the Supplementary Data **1**  Supplementary Data
Genes (10): S1PR1, CCR2, GPR34, LPAR1, CNR1, CCR5, S1PR3, SSTR2, DRD2, OPRM1
